Gene lists read by software from the paper's tables and supplementary files (Rummagene). Names were converted to human gene symbols, whatever the organism studied; row order is not kept.

Genes (7): CCR7, CD163, CD3D, CD79A, CD8A, EPCAM, TCF7
Column: Table1.xlsx-Table_S2-Unnamed_2

Genes (979): A2M, ABCA1, ABI3BP, ACKR3, ACTA2, ACTB, ACTG2, ACTN1, ACVRL1, ADA2, ADAM12, ADAM19, ADAMTS12, ADAMTS14, ADAMTS16, ADAMTS2, ADAMTS4, ADAMTS5, ADAMTS6, ADAMTS7, ADAMTSL1, ADAMTSL2, ADARB1, ADGRA2, ADGRL4, ADRA2A, AEBP1, AHNAK, AHNAK2, AIF1, AKAP12, AKR1B1, ALDH1B1, ALDH1L2, ALOX5AP, ALPK2, AMIGO2, ANGPTL2, ANKH, ANOS1, ANTXR1, ANTXR2, ANXA1, ANXA2, ANXA5, ANXA6, AOC3, APBA2, APBB2, APCDD1, APLNR, APOC1, APOE, APOL1, AQP1, ARF4, ARHGAP1, ARHGAP28, ARHGDIA, ARL4C, ARMH4, ARPC2, ARPC4, ARSB, ARSI, ASPN, ATP10A, ATP6AP2, ATP8B2, ATXN1, AXL, B2M, B4GALT1, BACE1, BASP1, BCAR1, BCAT1, BGN, BHLHE40, BHLHE41, BICC1, BMP1, BMP8A, BMPR2, BNC2, BNIP3L, BSG, BST2, C11orf24, C11orf96, C1QA, C1QB, C1QC, C1QTNF1, C1QTNF3, C1QTNF6, C1R, C1S, C1orf198, C1orf54, C2, C3, C3AR1, C3orf80, C5AR1, C5orf46, CALD1, CALHM5, CALM1, CALR, CALU, CAP1, CAPG, CAPN2, CAPZB, CAV1, CAV2, CAVIN1, CAVIN3, CCDC3, CCDC8, CCDC80, CCDC88A, CCL11, CCL2, CCN1, CCN2, CCN4, CCN5, CCND1, CCND2, CCNI, CCPG1, CD109, CD14, CD163, CD2, CD200, CD248, CD276, CD34, CD37, CD4, CD53, CD55, CD63, CD68, CD74, CD81, CD86, CD93, CD99, CDH11, CDH13, CDH2, CDK14, CDKN1A, CDKN2B, CELF2, CEMIP, CERCAM, CFH, CHN1, CHPF, CHST11, CHST15, CHSY3, CILP, CILP2, CKAP4, CLEC11A, CLEC2B, CLIC4, CLMP, CMKLR2, CMTM3, CNN1, CNN2, CNN3, CNRIP1, CNTN1, COL10A1, COL11A1, COL12A1, COL14A1, COL15A1, COL16A1, COL18A1, COL1A1, COL1A2, COL3A1, COL4A1, COL4A2, COL5A1, COL5A2, COL5A3, COL6A1, COL6A2, COL6A3, COL7A1, COL8A1, COL8A2, COLEC12, COLGALT1, COMP, COPZ2, CORIN, CORO1A, CORO1C, COTL1, COX7A1, CPE, CPQ, CPVL, CPXM1, CPXM2, CREB3L1, CRISPLD2, CRTAP, CSF1R, CSMD2, CSRP1, CST3, CTDSP2, CTHRC1, CTNNB1, CTSA, CTSB, CTSD, CTSK, CTSL, CTSO, CTSS, CTSZ, CXCL12, CXCL14, CYB5R3, CYBA, CYBB, CYBRD1, CYGB, CYP1B1, CYP26A1, CYS1, CYTH3, DAB2, DACT1, DACT3, DBN1, DCBLD1, DCHS1, DCN, DDR2, DENND2B, DEPP1, DERL3, DIO2, DKK3, DLC1, DNM1, DPEP1, DPT, DPYSL3, DRAM1, DSE, DST, DUSP1, DUSP10, ECM1, ECM2, EDIL3, EDNRA, EFEMP1, EFEMP2, EGR1, EGR2, EHD2, EID1, ELK3, ELN, EMILIN1, EMP1, EMP3, ENAH, ENC1, ENG, ENOX1, ENPP1, ENTPD1, ENTPD7, EPAS1, EPDR1, EPSTI1, EPYC, ETS1, ETV1, EVA1B, EVI2A, EVL, F13A1, F2R, FAM114A1, FAM180A, FAM20A, FAP, FAT1, FBLN1, FBLN2, FBN1, FBXL7, FBXO32, FCER1G, FCGR1A, FCGR2A, FCGR3A, FERMT2, FGD5, FGF1, FGF7, FGFR1, FGL2, FHL2, FHL3, FHOD3, FIBIN, FILIP1L, FKBP10, FKBP14, FKBP7, FKBP9, FLNA, FLNC, FMNL3, FMOD, FN1, FNDC1, FNDC3B, FOLR2, FOS, FOSB, FOSL2, FOXP1, FPR1, FPR3, FRMD6, FSCN1, FST, FSTL1, FSTL3, FTL, FXYD5, FYB1, FYN, FZD1, FZD7, GAA, GADD45B, GAL3ST4, GALNT1, GALNT10, GALNT15, GALNT5, GAS1, GAS6, GAS7, GASK1B, GBP1, GBP2, GEM, GFPT2, GGT5, GJA1, GJA5, GJB2, GLG1, GLI3, GLIPR1, GLIPR2, GLIS2, GLT8D2, GM2A, GMFG, GNAI2, GNB4, GNG11, GNS, GOLIM4, GOLM1, GPC1, GPC4, GPC6, GPNMB, GPR176, GPR34, GPR68, GPX7, GPX8, GREM1, GRN, GRP, GSTO1, GXYLT2, HAPLN1, HAVCR2, HCFC1R1, HCLS1, HDLBP, HEG1, HEPH, HEXA, HEYL, HHIPL1, HIC1, HIF1A, HLA-A, HLA-B, HLA-C, HLA-DMA, HLA-DMB, HLA-DPA1, HLA-DPB1, HLA-DQA1, HLA-DQB1, HLA-DRA, HLA-DRB1, HLA-E, HLX, HMCN1, HOPX, HOXB2, HS3ST3A1, HSD17B6, HSP90B1, HSPA12B, HSPA1A, HSPA5, HSPG2, HTRA1, HTRA3, ID3, IFFO1, IFI16, IFI27, IFI27L2, IFI30, IFI6, IFIT3, IFITM2, IFITM3, IGF1, IGFBP3, IGFBP4, IGFBP5, IGFBP6, IGFBP7, IGFL2, IGFL3, IKBIP, IL16, IL1R1, IL32, IL7R, ILK, INHBA, IQGAP1, IRAG1, ISG15, ISLR, ISM1, ITGA1, ITGA11, ITGA4, ITGA5, ITGAV, ITGAX, ITGB1, ITGB2, ITGB5, ITGBL1, ITPRIPL2, JAM3, JCAD, JCHAIN, JUN, KANK2, KANK4, KCND2, KCNE4, KCNMA1, KCTD10, KCTD12, KDELR2, KDELR3, KIAA0930, KIAA1217, KIF26B, KIRREL1, KLF2, KLF6, KLK4, LAIR1, LAMA4, LAMB1, LAMB2, LAMC1, LAMP1, LAMP2, LAMP5, LAPTM4A, LAPTM5, LASP1, LATS2, LAYN, LBH, LDLRAD4, LEF1, LGALS1, LGALS3BP, LGMN, LHFPL2, LHFPL6, LILRB4, LIMA1, LIMS1, LIMS2, LMAN1, LMCD1, LMNA, LMO7, LMOD1, LOX, LOXL1, LOXL2, LPP, LRP1, LRP10, LRRC15, LRRC17, LRRC32, LSP1, LTBP1, LTBP2, LUM, LUZP1, LYZ, MACF1, MAF, MAFB, MAGED1, MAGED2, MAN1A1, MAP1A, MAP1B, MAP4, MAP7D1, MARCKS, MARVELD1, MATN3, MDK, MEDAG, MEGF6, MEIS3, METRNL, MFAP2, MFAP4, MFAP5, MFGE8, MGAT1, MICAL2, MICU1, MINDY2, MITF, MME, MMP1, MMP11, MMP13, MMP14, MMP19, MMP2, MMP23B, MN1, MNDA, MORF4L1, MOXD1, MRC1, MRC2, MRGPRF, MS4A6A, MS4A7, MSC, MSN, MSR1, MSRB3, MT1E, MX2, MXRA5, MXRA7, MXRA8, MYADM, MYH10, MYH9, MYL12A, MYL6, MYL9, MYLK, MYO1D, MYO9B, MYOF, NAV1, NBL1, NCKAP1L, NCOR2, NDN, NEXN, NFIC, NID1, NID2, NKD2, NKX3-2, NNMT, NOX4, NPR3, NPTN, NR2F1, NR4A1, NREP, NRP1, NRP2, NT5E, NTM, NTNG2, NUAK1, NUCB1, NUPR1, NXN, OGN, OLFML1, OLFML2B, OLFML3, OLR1, OMD, OSBPL8, P3H1, P3H3, P3H4, P4HA1, P4HA2, P4HA3, P4HB, PALLD, PALM, PAM, PAPPA, PARVA, PCDH12, PCDH7, PCOLCE, PCSK5, PDGFC, PDGFRA, PDGFRB, PDGFRL, PDLIM2, PDLIM3, PDLIM4, PDLIM5, PDLIM7, PDPN, PDZRN3, PEA15, PEAK1, PECAM1, PFN1, PHLDB1, PKD2, PLA2G5, PLAT, PLAU, PLAUR, PLBD2, PLD3, PLEC, PLEKHO1, PLEKHO2, PLN, PLOD1, PLOD2, PLPP4, PLS3, PLVAP, PLXDC1, PLXDC2, PLXNC1, PLXND1, PMEPA1, PMP22, PODN, PODNL1, POFUT4, POGLUT2, POSTN, PPFIBP1, PPIB, PPIC, PPP1R18, PRDM1, PRELP, PRICKLE1, PRICKLE2, PRKD1, PRKG1, PRRX1, PRRX2, PRSS23, PSAP, PTEN, PTGER3, PTGFRN, PTGIS, PTK7, PTMS, PTPRC, PTPRD, PTTG1IP, PXDN, RAB23, RAB31, RABAC1, RAC1, RAI14, RARRES2, RASGRF2, RASSF2, RASSF4, RBMS3, RCN1, RCN3, RECK, REEP3, RFLNA, RFLNB, RFTN1, RGCC, RGS1, RGS16, RGS4, RHOA, RIN2, RNASE1, RNF144A, ROBO1, ROR2, RRBP1, RSAD2, RTL8C, RTN4, RUNX1, RUNX1T1, RUNX2, S100A11, S100A16, S100A4, SAR1A, SCARB2, SCARF2, SCT, SCUBE2, SCUBE3, SDC1, SDC2, SEC23A, SEC24D, SEC31A, SELENOM, SELPLG, SEMA3C, SEMA3D, SEMA5A, SEPTIN11, SEPTIN8, SERPINE1, SERPINF1, SERPING1, SERPINH1, SFRP2, SFRP4, SFXN3, SGCD, SGIP1, SGMS2, SH3BGRL, SH3PXD2A, SH3PXD2B, SIGLEC1, SKI, SKIL, SLC12A8, SLC15A3, SLC16A3, SLC1A3, SLC20A1, SLC2A3, SLC38A2, SLC38A5, SLC39A13, SLC39A14, SLC44A1, SLC6A6, SLC7A7, SLCO2B1, SLFN11, SLIT2, SLIT3, SLITRK4, SMIM3, SMOC2, SMPD1, SNAI2, SNED1, SOCS3, SORBS3, SORCS2, SOX4, SPARC, SPARCL1, SPATS2L, SPECC1, SPHK1, SPI1, SPOCD1, SPOCK1, SPON1, SPON2, SPP1, SPSB1, SRGN, SRPX2, SSC5D, SSH1, SSPN, SSR3, ST6GAL2, ST6GALNAC5, STAB1, STAT2, STING1, STK17B, STMN2, SUGCT, SULF1, SULF2, SURF4, SVEP1, SYDE1, SYNDIG1, SYNE1, SYNPO, SYNPO2, SYTL2, TACC1, TAFA5, TAGLN, TAMALIN, TAX1BP3, TBX15, TBX18, TCEAL4, TCEAL9, TCF4, TEAD1, TENM3, TENM4, TGFB1, TGFB1I1, TGFB3, TGFBI, TGFBR1, TGFBR2, TGM2, THBS1, THBS2, THY1, TIMP1, TIMP2, TIMP3, TLN1, TMEM119, TMEM158, TMEM176A, TMEM176B, TMEM204, TMEM263, TMEM45A, TMEM47, TMEM98, TMSB4X, TNC, TNFAIP6, TNFRSF12A, TNFRSF19, TNFSF12, TNFSF13, TNFSF4, TNS1, TNS3, TPM1, TPM2, TPM4, TPP1, TPST1, TPST2, TREM2, TRIM22, TRIM59, TRPV2, TSC22D3, TSHZ3, TSKU, TSPAN18, TSPAN4, TTC3, TUBA1A, TUBA1B, TUBB6, TWIST1, TWSG1, TXNDC5, TXNIP, TYMP, TYROBP, UACA, UBE2E2, UBE2QL1, UCHL1, UNC5B, VAMP5, VASH1, VAT1, VCAM1, VCAN, VCL, VDR, VEGFB, VEGFC, VGLL3, VGLL4, VIM, VKORC1, VMP1, VOPP1, VSIG4, VSNL1, VSTM4, WDR1, WFDC1, WIPF1, WNT2, WNT5A, WNT5B, WSB1, XAF1, XYLT1, YWHAH, ZBED1, ZBTB47, ZCCHC24, ZEB1, ZEB2, ZFHX4, ZFP36, ZFP36L1, ZFPM2, ZMAT3, ZNF281, ZNF469, ZNF503, ZNF532, ZNF703, ZYX
Column: Table1.xlsx-Table_S3-Supplementary_Table_3_Spatially_co-localized_genes_with_COL11A1_across_multiple_cancer_types_and_cancer_type_information

Genes (982): ABCA1, ACKR3, ACP5, ACTA2, ACTB, ACTG2, ACTN1, ACVRL1, ADA2, ADAM12, ADAM19, ADAMTS12, ADAMTS14, ADAMTS16, ADAMTS2, ADAMTS4, ADAMTS5, ADAMTS7, ADAMTSL1, ADAMTSL2, ADD1, ADGRA2, ADRA2A, AEBP1, AFAP1, AHNAK, AHNAK2, AIF1, AKAP12, AKAP13, AKR1B1, AKT3, ALDH1B1, ALDH1L2, ALOX5AP, ALPK2, AMIGO2, ANGPTL2, ANKH, ANOS1, ANTXR1, ANTXR2, ANXA1, ANXA2, ANXA5, ANXA6, AOC3, AOPEP, AP2M1, APBA2, APBB2, APCDD1, APLNR, APOC1, APOE, APOL1, AQP1, ARF4, ARHGAP1, ARHGAP28, ARHGDIA, ARL2BP, ARL4C, ARMH4, ARPC2, ARPC4, ARSB, ARSI, ASPN, ATP10A, ATP6V1B2, ATP8B2, ATXN1, AXL, B2M, B3GNT9, B4GALT1, BACE1, BASP1, BCAR1, BCAT1, BGN, BHLHE40, BHLHE41, BICC1, BMP1, BMP8A, BMPR2, BNC2, BST2, C11orf24, C11orf96, C1QA, C1QB, C1QC, C1QTNF1, C1QTNF3, C1QTNF6, C1R, C1S, C1orf198, C1orf54, C2, C3, C3AR1, C3orf80, C5AR1, C5orf46, CADM1, CALCRL, CALD1, CALHM5, CALM1, CALR, CALU, CANX, CAP1, CAPG, CAPN2, CAPZB, CAV1, CAV2, CAVIN1, CAVIN3, CCDC3, CCDC8, CCDC80, CCDC88A, CCL11, CCL2, CCN1, CCN2, CCN4, CCN5, CCND1, CCND2, CCNI, CCPG1, CD109, CD14, CD163, CD2, CD200, CD248, CD276, CD4, CD55, CD63, CD68, CD74, CD81, CD84, CD93, CD99, CDH11, CDH13, CDH2, CDK14, CDKN1A, CDKN2B, CEMIP, CEMIP2, CERCAM, CFH, CHN1, CHPF, CHRD, CHST11, CHST15, CHSY3, CILP, CILP2, CKAP4, CLEC11A, CLEC2B, CLIC4, CLMP, CMKLR2, CMTM3, CNN1, CNN2, CNN3, CNRIP1, CNTN1, COL10A1, COL11A1, COL12A1, COL14A1, COL15A1, COL16A1, COL18A1, COL1A1, COL1A2, COL3A1, COL4A1, COL4A2, COL5A1, COL5A2, COL5A3, COL6A1, COL6A2, COL6A3, COL7A1, COL8A1, COL8A2, COLEC12, COLGALT1, COMP, COPZ2, CORIN, CORO1C, COX7A1, CPE, CPQ, CPVL, CPXM1, CPXM2, CREB3L1, CRISPLD2, CRTAP, CSF1R, CSMD2, CSRP1, CTHRC1, CTIF, CTNNB1, CTSA, CTSB, CTSD, CTSK, CTSL, CTSO, CTSZ, CXCL12, CXCL14, CYB5R3, CYBA, CYBB, CYBRD1, CYGB, CYP1B1, CYS1, CYTH3, DAB2, DACT1, DACT3, DAP, DAPK3, DBN1, DCBLD1, DCHS1, DCN, DDR2, DENND2B, DEPP1, DERL3, DIO2, DKK3, DLC1, DNM1, DPT, DPYSL2, DPYSL3, DRAM1, DSE, DST, DUSP1, DUSP10, ECM1, ECM2, EDIL3, EDNRA, EFEMP1, EFEMP2, EGR1, EGR2, EHD2, EID1, ELN, EMILIN1, EMILIN2, EMP1, EMP3, ENAH, ENC1, ENG, ENPP1, ENTPD1, ENTPD7, EPAS1, EPDR1, EPSTI1, EPYC, ETS1, ETV1, EVA1B, EVI2A, EVL, F13A1, F2R, FAM114A1, FAM168A, FAM20A, FAP, FAT1, FBLN1, FBLN2, FBN1, FBXL7, FBXO32, FCER1G, FCGR1A, FCGR2A, FCGR2B, FCGR3A, FERMT2, FGD5, FGF1, FGF7, FGFR1, FGL2, FHL2, FHL3, FHOD3, FIBIN, FILIP1L, FKBP10, FKBP14, FKBP7, FKBP9, FLNA, FLNC, FMNL3, FMO1, FMOD, FN1, FNDC1, FNDC3B, FOS, FOSL2, FOXO1, FOXP1, FPR3, FRMD6, FSCN1, FST, FSTL1, FSTL3, FTL, FUT8, FYB1, FYN, FZD1, FZD2, FZD7, GAA, GADD45B, GAL3ST4, GALNT1, GALNT10, GALNT15, GALNT5, GAS1, GAS6, GAS7, GASK1B, GBP1, GBP2, GDI2, GEM, GFPT2, GGT5, GJA1, GJB2, GLG1, GLI2, GLI3, GLIPR1, GLIS2, GLT8D2, GNAI2, GNB4, GNG11, GNS, GOLIM4, GOLM1, GPC1, GPC4, GPC6, GPNMB, GPR176, GPR68, GPX7, GPX8, GREM1, GRN, GRP, GSTO1, GXYLT2, HAS2, HAVCR2, HCFC1R1, HDLBP, HEG1, HEPH, HEXA, HIC1, HIF1A, HLA-A, HLA-B, HLA-DMA, HLA-DMB, HLA-DPA1, HLA-DPB1, HLA-DQA1, HLA-DQB1, HLA-DRA, HLA-DRB1, HLA-E, HLX, HMCN1, HMOX1, HOOK3, HOPX, HOXB2, HS3ST3A1, HSD17B11, HSD17B6, HSP90B1, HSPA1A, HSPA5, HSPB1, HSPG2, HTRA1, HTRA3, ID3, IFFO1, IFI16, IFI27, IFI27L2, IFI30, IFI6, IFIT3, IFITM2, IFITM3, IGF1, IGFBP3, IGFBP4, IGFBP5, IGFBP6, IGFBP7, IGFL2, IKBIP, IL16, IL1R1, IL32, IL4R, ILK, INHBA, IRAG1, IRS1, ISG15, ISLR, ISM1, ITGA1, ITGA11, ITGA4, ITGA5, ITGAV, ITGAX, ITGB1, ITGB2, ITGB5, ITGBL1, ITPRIP, ITPRIPL2, JAM3, JCAD, KANK2, KANK4, KCND2, KCNE4, KCNMA1, KCTD10, KCTD12, KDELR2, KDELR3, KIAA0930, KIAA1217, KIF26B, KIRREL1, KLF2, KLF6, LAIR1, LAMA4, LAMB1, LAMB2, LAMC1, LAMP1, LAMP5, LAPTM4A, LAPTM5, LASP1, LATS2, LAYN, LBH, LCP1, LCP2, LDLRAD4, LEF1, LGALS1, LGALS3BP, LGMN, LHFPL2, LHFPL6, LILRB2, LILRB4, LIMA1, LIMD2, LIMS1, LIMS2, LMAN1, LMCD1, LMO7, LMOD1, LOX, LOXL1, LOXL2, LPP, LRP1, LRRC15, LRRC17, LRRC32, LSP1, LTBP1, LTBP2, LUM, LUZP1, LY96, LYZ, LZTS1, MACF1, MAF, MAFB, MAGED1, MAGED2, MAN1A1, MAP1A, MAP4, MAP4K4, MAP7D1, MARCKS, MARVELD1, MATN3, MDK, MEDAG, MEGF6, MEIS3, METRNL, MFAP2, MFAP4, MFAP5, MFGE8, MGAT1, MICAL2, MICU1, MINDY2, MITF, MME, MMP1, MMP11, MMP13, MMP14, MMP19, MMP2, MMP23B, MN1, MNDA, MPRIP, MRC1, MRC2, MRGPRF, MS4A6A, MS4A7, MSC, MSN, MSR1, MSRB3, MX2, MXRA5, MXRA7, MXRA8, MYADM, MYH10, MYH9, MYL12A, MYL6, MYL9, MYLK, MYO1C, MYO1D, MYO9B, MYOF, NAV1, NBL1, NCOR2, NDN, NEXN, NFATC4, NID1, NID2, NKD2, NKX3-2, NNMT, NOTCH3, NOX4, NPR3, NR2F1, NR4A1, NREP, NRP1, NRP2, NT5DC2, NT5E, NTM, NTNG2, NUAK1, NUCB1, NXN, OLFML1, OLFML2B, OLFML3, OLR1, OMD, OS9, OSBPL8, P3H1, P3H3, P3H4, P4HA1, P4HA2, P4HA3, P4HB, PALLD, PALM, PAM, PAPPA, PARVA, PAWR, PCDH12, PCDH7, PCOLCE, PCSK5, PDGFC, PDGFRA, PDGFRB, PDGFRL, PDLIM2, PDLIM3, PDLIM4, PDLIM5, PDLIM7, PDPN, PDZRN3, PEA15, PEAK1, PECAM1, PFN1, PHLDB1, PHLDB2, PICALM, PKD2, PLAT, PLAU, PLAUR, PLBD2, PLD3, PLEC, PLEKHG2, PLEKHO1, PLEKHO2, PLK3, PLN, PLOD1, PLOD2, PLPP4, PLS3, PLVAP, PLXDC1, PLXDC2, PLXNC1, PLXND1, PMEPA1, PMP22, PODN, PODNL1, POFUT4, POSTN, PPFIBP1, PPIB, PPIC, PPP1R18, PRAF2, PRDM1, PRELP, PRICKLE1, PRICKLE2, PRKD1, PRKG1, PRRX1, PRRX2, PRSS23, PSAP, PTEN, PTGER3, PTGFRN, PTH1R, PTK7, PTMS, PTPN14, PTPRC, PTPRD, PTPRM, PTTG1IP, PXDN, QKI, RAB23, RAB31, RAB32, RAB34, RABAC1, RAC1, RAI14, RAP1B, RARRES2, RASGRF2, RASSF2, RBMS3, RCN1, RCN3, RECK, REEP3, RFLNA, RFLNB, RFTN1, RGCC, RGS1, RGS16, RGS3, RHOA, RIN2, RNASE1, RNASE6, RNASEK, ROBO1, ROR2, RRAS, RRBP1, RSAD2, RSU1, RTL8C, RTN4, RUNX1, RUNX1T1, RUNX2, S100A11, S100A4, SAR1A, SCARB2, SCARF2, SCT, SCUBE2, SCUBE3, SDC1, SDC2, SEC23A, SEC24D, SEC31A, SELENOM, SELPLG, SEMA3C, SEMA3D, SEMA5A, SEPTIN11, SEPTIN8, SERPINE1, SERPINF1, SERPING1, SERPINH1, SFRP2, SFRP4, SFXN3, SGCD, SGIP1, SGK1, SGMS2, SH3BGRL, SH3GLB1, SH3PXD2A, SH3PXD2B, SIGLEC1, SKI, SKIL, SLA, SLC11A1, SLC15A3, SLC16A3, SLC1A3, SLC20A1, SLC2A3, SLC38A10, SLC38A5, SLC39A13, SLC44A1, SLC46A3, SLC6A6, SLC7A7, SLCO2B1, SLFN11, SLIT2, SLIT3, SMAD7, SMIM3, SMOC2, SNAI2, SNED1, SORBS3, SORCS2, SPARC, SPATS2L, SPECC1, SPHK1, SPI1, SPOCD1, SPOCK1, SPON1, SPON2, SPP1, SPRED1, SRGN, SRPX2, SSC5D, SSPN, SSR3, ST6GAL2, ST6GALNAC5, ST8SIA4, STAB1, STAT2, STING1, STK17B, STMN2, SUGCT, SULF1, SULF2, SURF4, SVEP1, SYDE1, SYNDIG1, SYNE1, SYNPO, SYNPO2, SYT11, SYTL2, TACC1, TAFA5, TAGLN, TAMALIN, TANC2, TAX1BP3, TBX18, TCEAL4, TCEAL9, TCF4, TEAD1, TENM3, TENM4, TGFB1, TGFB1I1, TGFB3, TGFBI, TGFBR1, TGFBR2, THBS1, THBS2, THY1, TIMP1, TIMP2, TIMP3, TLN1, TLR4, TMED2, TMEM119, TMEM158, TMEM176B, TMEM204, TMEM263, TMEM45A, TMEM47, TNC, TNFAIP6, TNFRSF12A, TNFRSF19, TNFSF12, TNFSF13, TNFSF4, TNS1, TNS3, TPM1, TPM2, TPM4, TPP1, TPST1, TPST2, TRAM2, TREM2, TRIM22, TRIM59, TRPV2, TSC22D3, TSHZ3, TSKU, TSPAN18, TSPAN4, TTC3, TUBA1A, TUBA1B, TUBB6, TWIST1, TWSG1, TXNDC5, TYMP, TYROBP, UACA, UBC, UBE2E2, UBE2QL1, UCHL1, UNC5B, VAMP5, VASH1, VAT1, VCAM1, VCAN, VCL, VDR, VEGFB, VEGFC, VGLL3, VGLL4, VIM, VKORC1, VOPP1, VSNL1, VSTM4, VWF, WBP1L, WDR1, WIPF1, WNK1, WNT2, WNT5A, WNT5B, WSB1, XAF1, XYLT1, YIPF5, YWHAH, ZBED1, ZCCHC24, ZEB1, ZEB2, ZFHX3, ZFHX4, ZFP36L1, ZFPM2, ZMAT3, ZNF281, ZNF469, ZNF532, ZNF703, ZYX
Column: Table1.xlsx-Table_S3-Unnamed_3

Genes (979): A2M, ABCA1, ACKR3, ACP5, ACTA2, ACTB, ACTG2, ACTN1, ACVRL1, ADA2, ADAM12, ADAM19, ADAMTS12, ADAMTS14, ADAMTS16, ADAMTS2, ADAMTS4, ADAMTS5, ADAMTS7, ADAMTSL1, ADAMTSL2, ADAP2, ADARB1, ADGRA2, ADGRL4, ADRA2A, AEBP1, AHNAK, AHNAK2, AIF1, AKAP12, AKAP13, AKR1B1, ALDH18A1, ALDH1B1, ALDH1L2, ALOX5AP, ALPK2, AMIGO2, ANGPTL2, ANKH, ANOS1, ANTXR1, ANTXR2, ANXA1, ANXA2, ANXA5, ANXA6, AOC3, AOPEP, APBA2, APBB2, APCDD1, APLNR, APOC1, APOE, APOL1, AQP1, ARF4, ARHGAP1, ARHGAP28, ARHGDIA, ARHGDIB, ARL4C, ARMH4, ARPC2, ARPC4, ARSB, ASPN, ATP10A, ATP6V1B2, ATP8B2, ATXN1, AXL, B2M, B3GNT9, B4GALT1, BACE1, BASP1, BCAR1, BCAT1, BGN, BHLHE40, BHLHE41, BICC1, BMP1, BMP8A, BMPR2, BNC2, BNIP3L, BST2, C11orf24, C11orf96, C1QA, C1QB, C1QC, C1QTNF1, C1QTNF3, C1QTNF6, C1R, C1S, C1orf198, C1orf54, C2, C3, C3AR1, C3orf80, C5AR1, C5orf46, CADM1, CALD1, CALHM5, CALM1, CALR, CALU, CANX, CAP1, CAPG, CAPN2, CAPZB, CAV1, CAV2, CAVIN1, CAVIN3, CCDC3, CCDC8, CCDC80, CCDC88A, CCL11, CCL2, CCN1, CCN2, CCN4, CCN5, CCND1, CCND2, CCNI, CCPG1, CD109, CD14, CD163, CD2, CD200, CD248, CD276, CD4, CD55, CD63, CD68, CD74, CD81, CD84, CD93, CD99, CDH11, CDH13, CDH2, CDK14, CDKN1A, CEBPB, CEMIP, CEMIP2, CERCAM, CFH, CHN1, CHPF, CHRD, CHST11, CHST15, CHSY3, CILP, CILP2, CKAP4, CLEC11A, CLEC2B, CLIC4, CLMP, CLTC, CMKLR2, CMTM3, CNN1, CNN2, CNN3, CNTN1, COL10A1, COL11A1, COL12A1, COL14A1, COL15A1, COL16A1, COL18A1, COL1A1, COL1A2, COL3A1, COL4A1, COL4A2, COL5A1, COL5A2, COL5A3, COL6A1, COL6A2, COL6A3, COL8A1, COL8A2, COLEC12, COLGALT1, COMP, COPZ2, CORIN, CORO1C, COX7A1, CPE, CPVL, CPXM1, CPXM2, CREB3L1, CRISPLD2, CRTAP, CSF1R, CSRP1, CTHRC1, CTNNB1, CTSA, CTSB, CTSD, CTSK, CTSL, CTSO, CTSS, CTSZ, CXCL12, CXCL14, CYB5R3, CYBB, CYBRD1, CYGB, CYP1B1, CYS1, CYTH3, DAB2, DACT1, DACT3, DAP, DAPK3, DCBLD1, DCHS1, DCN, DDR2, DENND2B, DEPP1, DERL3, DIO2, DKK3, DLC1, DNM1, DPT, DPYSL2, DPYSL3, DRAM1, DSE, DST, DUSP1, DUSP10, ECM1, ECM2, EDIL3, EDNRA, EFEMP1, EFEMP2, EGR1, EGR2, EHD2, EID1, EIF4G2, ELN, EMILIN1, EMILIN2, EMP1, EMP3, ENAH, ENC1, ENG, ENPP1, ENTPD1, ENTPD7, EPDR1, EPSTI1, EPYC, ETS1, ETV1, EVA1B, EVI2A, EVL, F13A1, F2R, FAM114A1, FAM20A, FAP, FAT1, FBLN1, FBLN2, FBN1, FBXL7, FBXO32, FCER1G, FCGR1A, FCGR2A, FCGR3A, FERMT2, FGF1, FGF7, FGFR1, FGL2, FHL2, FHL3, FIBIN, FILIP1L, FKBP10, FKBP14, FKBP7, FKBP9, FLNA, FLNC, FMNL3, FMOD, FN1, FNDC1, FNDC3B, FOS, FOSB, FOSL2, FOXO1, FOXP1, FPR3, FRMD6, FSCN1, FST, FSTL1, FSTL3, FTH1, FTL, FXYD5, FYB1, FYN, FZD1, FZD2, FZD7, GAA, GABARAP, GADD45B, GAL3ST4, GALNT1, GALNT10, GALNT15, GALNT5, GAS1, GAS6, GAS7, GASK1B, GBP1, GBP2, GDI2, GFPT2, GGT5, GJA1, GJB2, GLG1, GLI3, GLIPR1, GLIPR2, GLIS2, GLT8D2, GLUL, GM2A, GMFG, GNAI2, GNB4, GNG11, GNS, GOLIM4, GOLM1, GPC1, GPC4, GPC6, GPNMB, GPR176, GPR68, GPX7, GPX8, GREM1, GRN, GRP, GSTO1, GXYLT2, HAPLN1, HAVCR2, HCFC1R1, HDLBP, HEG1, HEPH, HERPUD1, HEXA, HHIPL1, HIC1, HIF1A, HLA-A, HLA-B, HLA-C, HLA-DMA, HLA-DMB, HLA-DPA1, HLA-DPB1, HLA-DQA1, HLA-DQB1, HLA-DRA, HLA-DRB1, HLA-E, HLX, HMCN1, HMOX1, HOOK3, HOPX, HS3ST3A1, HSD17B11, HSD17B6, HSP90B1, HSPA1A, HSPA5, HSPA8, HSPB1, HSPG2, HTRA1, HTRA3, ID3, IFFO1, IFI16, IFI27, IFI30, IFI6, IFIT3, IFITM2, IFITM3, IGF1, IGFBP3, IGFBP4, IGFBP5, IGFBP6, IGFBP7, IGFL2, IKBIP, IL16, IL1R1, IL32, IL7R, ILK, INHBA, IRAG1, ISG15, ISLR, ISM1, ITGA1, ITGA11, ITGA4, ITGA5, ITGAV, ITGAX, ITGB1, ITGB2, ITGB5, ITGBL1, ITM2B, ITPRIPL2, JAM3, JCAD, JCHAIN, JUNB, KANK2, KANK4, KCND2, KCNE4, KCNMA1, KCTD12, KDELR2, KDELR3, KIAA0930, KIAA1217, KIF26B, KIRREL1, KLF2, KLF6, KLF7, LAIR1, LAMA4, LAMB1, LAMB2, LAMC1, LAMP1, LAMP5, LAPTM4A, LAPTM5, LASP1, LATS2, LAYN, LBH, LCP2, LEF1, LGALS1, LGALS3BP, LGMN, LHFPL2, LHFPL6, LILRB4, LIMA1, LIMS1, LIMS2, LIPA, LMAN1, LMCD1, LMNA, LMO7, LMOD1, LOX, LOXL1, LOXL2, LPP, LRP1, LRRC15, LRRC17, LRRC32, LSP1, LST1, LTBP1, LTBP2, LUM, LUZP1, LY86, LY96, LYZ, LZTS1, MACF1, MAF, MAFB, MAGED1, MAGED2, MAN1A1, MAP1A, MAP4, MAP7D1, MARCKS, MARVELD1, MATN3, MDK, MEGF6, MEIS3, METRNL, MFAP2, MFAP4, MFAP5, MFGE8, MGAT1, MICAL2, MICU1, MINDY2, MITF, MMP11, MMP13, MMP14, MMP19, MMP2, MMP23B, MMP9, MN1, MNDA, MORF4L1, MOXD1, MPRIP, MRC1, MRC2, MRGPRF, MS4A6A, MS4A7, MSC, MSN, MSR1, MSRB3, MT1E, MX2, MXRA5, MXRA7, MXRA8, MYADM, MYH10, MYH9, MYL12A, MYL6, MYL9, MYLK, MYO1C, MYO1D, MYO9B, MYOF, NAV1, NBL1, NCKAP1L, NCOR2, NDN, NEXN, NID1, NID2, NKD2, NKX3-2, NNMT, NOX4, NPR3, NR2F1, NR4A1, NREP, NRP1, NRP2, NT5DC2, NT5E, NTM, NTNG2, NUAK1, NUCB1, NXN, OLFML1, OLFML2B, OLFML3, OLR1, OMD, OS9, OSBPL8, OST4, OSTC, P3H1, P3H3, P3H4, P4HA1, P4HA2, P4HA3, P4HB, PALLD, PALM, PAM, PARVA, PCDH7, PCOLCE, PCSK5, PDGFC, PDGFRA, PDGFRB, PDGFRL, PDLIM2, PDLIM3, PDLIM4, PDLIM5, PDLIM7, PDPN, PDZRN3, PEA15, PEAK1, PECAM1, PFN1, PHLDA1, PHLDB1, PHPT1, PKD2, PLAT, PLAU, PLAUR, PLBD2, PLD3, PLEC, PLEKHO1, PLEKHO2, PLK3, PLN, PLOD1, PLOD2, PLPP4, PLS3, PLVAP, PLXDC1, PLXDC2, PLXNC1, PLXND1, PMEPA1, PML, PMP22, PODN, PODNL1, POFUT4, POSTN, PPFIBP1, PPIB, PPIC, PPP1R18, PRDM1, PRELP, PRICKLE1, PRICKLE2, PRKD1, PRKG1, PRRX1, PRRX2, PRSS23, PSAP, PTGER3, PTGFRN, PTGIS, PTK7, PTMS, PTPRC, PTPRD, PTPRG, PTPRM, PTTG1IP, PXDN, QKI, RAB23, RAB31, RAB32, RABAC1, RAC1, RAI14, RARRES2, RASGRF2, RASSF2, RBMS2, RBMS3, RCN1, RCN3, RECK, REEP3, RFLNA, RFLNB, RFTN1, RGCC, RGS1, RGS16, RGS3, RGS4, RHOA, RIN2, RNASE1, RNF144A, ROBO1, ROR2, RRBP1, RSAD2, RTL8C, RTN4, RUNX1, RUNX2, S100A11, S100A16, S100A4, SAT1, SCARB2, SCARF2, SCT, SCUBE2, SCUBE3, SDC1, SDC2, SEC23A, SEC24D, SEC31A, SELENOM, SELPLG, SEMA3C, SEMA3D, SEMA5A, SEPTIN11, SEPTIN8, SERPINE1, SERPINF1, SERPING1, SERPINH1, SFRP2, SFRP4, SFXN3, SGCD, SGIP1, SGK1, SGMS2, SH3BGRL, SH3PXD2A, SH3PXD2B, SIGLEC1, SKI, SKIL, SLA, SLAMF8, SLC11A1, SLC12A8, SLC15A3, SLC16A3, SLC1A3, SLC20A1, SLC2A3, SLC38A10, SLC38A2, SLC38A5, SLC39A13, SLC44A1, SLC46A3, SLC6A6, SLCO2B1, SLFN11, SLIT2, SLIT3, SLITRK4, SMAD7, SMIM3, SMOC2, SMPD1, SNAI2, SNED1, SOCS3, SORBS3, SORCS2, SOX4, SPARC, SPARCL1, SPATS2L, SPECC1, SPHK1, SPI1, SPOCK1, SPON1, SPON2, SPP1, SPRED1, SPSB1, SRGN, SRPX2, SSC5D, SSPN, SSR3, ST6GAL2, ST6GALNAC5, ST8SIA4, STAB1, STAT2, STK17B, STMN2, SUGCT, SULF1, SULF2, SURF4, SVEP1, SYDE1, SYNDIG1, SYNE1, SYNPO, SYNPO2, SYTL2, TAFA5, TAGLN, TAMALIN, TANC2, TAX1BP3, TCEAL4, TCEAL9, TCF4, TEAD1, TENM3, TENM4, TGFB1, TGFB1I1, TGFB3, TGFBI, TGFBR1, TGFBR2, THBS1, THBS2, THY1, TIMP1, TIMP2, TIMP3, TLN1, TLR4, TMED2, TMED9, TMEM119, TMEM158, TMEM176B, TMEM204, TMEM263, TMEM45A, TMEM47, TMEM98, TMSB4X, TNC, TNFAIP6, TNFRSF12A, TNFRSF19, TNFSF12, TNFSF4, TNS1, TNS3, TPBG, TPM1, TPM2, TPM4, TPP1, TPSB2, TPST1, TPST2, TREM2, TRIM22, TRIM59, TRIO, TRPV2, TSC22D3, TSHZ3, TSKU, TSPAN18, TSPAN4, TTC3, TUBA1A, TUBA1B, TUBB6, TWIST1, TWSG1, TXNDC15, TXNDC5, TYMP, TYROBP, UACA, UBC, UBE2E2, UBE2QL1, UCHL1, UNC5B, VAMP5, VASH1, VAT1, VCAM1, VCAN, VCL, VDR, VEGFB, VEGFC, VGLL3, VGLL4, VIM, VKORC1, VOPP1, VSNL1, VSTM4, VWF, WBP1L, WDR1, WIPF1, WNT2, WNT5A, WNT5B, WSB1, XAF1, XYLT1, YIPF5, YWHAH, ZBED1, ZCCHC24, ZEB1, ZEB2, ZFHX3, ZFHX4, ZFP36L1, ZFPM2, ZMAT3, ZNF281, ZNF469, ZNF532, ZNF703, ZYX
Column: Table1.xlsx-Table_S3-Unnamed_6

Paper: PMC13562289 (part 1 of 2)
